Gene lists read by software from the paper's tables and supplementary files (Rummagene). Names were converted to human gene symbols, whatever the organism studied; row order is not kept.

Genes (6): DIO3, FOXM1, MKNK1, PGR, PPARD, STAT4
Column: ijms-22-06295.nxml--Upstream_Regulator
Caption: study: Levothyroxine (DIO3), hydroxyurea (FOXM1), DEX (PPARD), DEX (STAT4), vigabatrin (MKNK1), and pregabalin (PGR) (**Table 1**)  Summary of six upstream regulators identified in the Neuron Screen dataDIO3FOXM1PPARDSTAT4MKNK1PGR

Paper: PMC8231191
